Gene lists read by software from the paper's tables and supplementary files (Rummagene). Names were converted to human gene symbols, whatever the organism studied; row order is not kept.

Genes (5): EGFR, FGFR1, FGFR2, FGFR3, FLT3
Column: dddt-10-1489.nxml--Unnamed_0
Caption: of TKI258, A1–A3, A5, B2, B5, and C2 resulting in IC50 is reported in **Table 1**  Specificity and potency of compounds kinase inhibitorTKI258FLT3FGFR1FGFR2FGFR3PDGFR-βEGFRSelectivity ratioa

Paper: PMC4861610
